Paper: PMC9192598
Source: Rummagene, which extracts columns of genes from supplementary tables. Genes are given as human symbols even where the study used another organism, and not in the table's order.

Column: 41598_2022_Article_13001.nxml--Gene_name
Caption: the key genes using upstream analysis algorithm in Ingenuity Pathway Analysis (IPA) software (Table **4**)  Upstream regulators identified from intersection between public data and NGS experimental data under PM exposure. Bold texts indicate the hub genes consonant with Fig. 5TNFCD36NFkB (complex)ERKIL1BTP53
Genes (32): EGR1, MAP3K20, ABCA1, MYH10, NDRG1, SH3KBP1, AKAP13, GREM1, S100A9, IGFBP3, SOX9, STK4, ANGPTL4, SERPINB2, CXCL1, ITGA2, TFPI, SERPINE1, IL6, PRKCA, IFI16, JUN, THBS2, PLAU, MMP1, CFB, AKAP12, GBP1, MMP9, MT1F, BIRC3, S100A8

Column: 41598_2022_Article_13001.nxml--Gene
Genes (30): LIF, IL1B, PLAUR, MMP9, IL1A, CYP1A1, CXCL8, S100A8, IL1RN, TNFSF10, SERPINB2, HBEGF, CXCL1, CYP1B1, S100A9, TNC, IL24, CCN2, S100A7, NOS1, EREG, HMOX1, TGFA, MMP1, PLAU, CSF2, KRT10, DCN, LCN2, NQO1
